Gene lists read by software from the paper's tables and supplementary files (Rummagene). Names were converted to human gene symbols, whatever the organism studied; row order is not kept.

Genes (7): DMAP1, EPC1, ING3, MORF4L1, MRGBP, SRCAP, TRRAP
Column: ijms-20-04591.nxml--Unnamed_5
Caption: complex (SWR1-c) and its orthologues SRCAP (SNF2-RELATED CBP ACTIVATOR PROTEIN) (human) and SWR1 (Arabidopsis) (**Table 1**)  Compositions of INO80, SWR1 and NuA4 Complexes in ArabidopsisSWR1/SRCAPSRCAPActinGAS41/YAF9A, TAF14/YAF9BSWC4TRRAPEPC1ING3MRG15MRGBPhEaf6

Paper: PMC6770637
